Paper: PMC9585295
Source: Rummagene, which extracts columns of genes from supplementary tables. Genes are given as human symbols even where the study used another organism, and not in the table's order.

Column: fimmu-13-1034379.nxml--Unnamed_0
Caption: with PRT were not significantly different (P > 0.05) from untreated FFP (without PRT) (**Table 1**)  Descriptive statistic of databasesCD40 LigandcFFP w/o PRTIFN-alphaIFN-betaIFN-gammaIL-1 betaIL-6IL-10TNF-alphaIL-8IL-18
Genes (6): IFNB1, IFNG, IL10, IL18, IL6, TNF
